Paper: PMC9237956
Source: Rummagene, which extracts columns of genes from supplementary tables. Genes are given as human symbols even where the study used another organism, and not in the table's order.

Column: mmc2.xlsx-Feuil1-Table_S4
Caption: 0.1 (Table S3). Following LPS stimulation, 332 genes were significantly differentially expressed (Figure 4A; **Table S4**)  Table S4. Three hundred thirty-two genes significantly differentially expressed between the two groups of IL-12p70 responders after LPS stimulation, related to Figure 4
Genes (323): ABCB1 ABCF1 ABL1 ADA AHR ALAS1 APP ARG1 ARG2 ARHGDIB ATG7 BATF BATF3 BCL10 BCL2 BCL2L11 BCL6 BLNK BST1 BST2 BTLA C1QBP C1S C2 C3 CAMP CARD9 CASP1 CASP10 CASP8 CCL19 CCL2 CCL20 CCL22 CCL24 CCL3 CCL4 CCL7 CCL8 CCR2 CCR5 CCR7 CCRL2 CD14 CD163 CD2 CD209 CD244 CD274 CD276 CD36 CD3D CD4 CD40 CD46 CD58 CD59 CD70 CD74 CD79B CD80 CD82 CD83 CD8A CD9 CD99 CDKN1A CEACAM6 CEACAM8 CEBPB CFB CFP CIITA CISH CLEC5A CLEC7A CMKLR1 CR1 CR2 CRADD CSF1 CSF1R CSF2 CSF2RB CSF3R CTNNB1 CTSS CXCL1 CXCL10 CXCL11 CXCL12 CXCL13 CXCL2 CXCL8 CXCL9 CXCR1 CXCR2 CXCR4 CXCR6 CYBB DPP4 EBI3 EDNRB EGR1 EOMES FAS FCAR FCER1G FCGR2A FCGRT FYN GAPDH GBP1 GBP5 GNLY GP1BB GPI GZMA GZMB GZMK HAVCR2 HLA-DOB HLA-DPA1 HLA-DPB1 HLA-DRA ICAM1 ICAM3 ICAM5 ICOS IDO1 IFI16 IFI35 IFIH1 IFIT2 IFITM1 IFNAR1 IFNAR2 IFNG IFNGR1 IGF2R IKBKG IKZF3 IL10 IL11RA IL12A IL12B IL12RB1 IL13RA1 IL15 IL16 IL18R1 IL18RAP IL1B IL1R1 IL1R2 IL1RAP IL1RN IL21 IL21R IL22 IL23A IL23R IL26 IL27 IL2RA IL2RB IL6R IRAK1 IRAK3 IRAK4 IRF1 IRF3 IRF4 IRF7 IRF8 IRGM ITGAL ITGAM ITGAX ITGB1 ITGB2 JAK2 JAK3 KCNJ2 KIT KLRB1 KLRC1 KLRC2 KLRD1 KLRF1 KLRG1 LAG3 LAIR1 LAMP3 LIF LILRA1 LILRA2 LILRA5 LILRA6 LILRB1 LILRB2 LILRB3 LILRB4 LITAF LTA LTB4R LTB4R2 LY96 MALT1 MAP4K2 MAPK1 MAPK14 MAPKAPK2 MARCO MBL2 MBP MME MUC1 MX1 MYD88 NCAM1 NCR1 NFATC1 NFATC2 NFIL3 NFKB1 NFKB2 NFKBIA NFKBIZ NLRP3 NOD1 NOTCH1 NOTCH2 NT5E OAZ1 PAX5 PDCD1 PDCD1LG2 PDGFRB PECAM1 PLAAT4 PLAUR PML POLR1B POU2F2 PPARG PPBP PRDM1 PRF1 PRKCD PSMB10 PSMB5 PSMB7 PSMB8 PSMB9 PSMC2 PSMD7 PTPN2 PYCARD RAF1 RELA RORC RUNX1 S100A8 S100A9 SELE SERPING1 SIGIRR SKI SLAMF1 SLAMF7 SLC2A1 SMAD3 SOCS1 SOCS3 SPP1 SRC STAT1 STAT2 STAT3 STAT4 STAT5A SYK TAGAP TAP1 TAP2 TBK1 TBX21 TFRC TGFB1 TGFBI TGFBR1 TGFBR2 TICAM1 TIGIT TIRAP TLR1 TLR2 TLR4 TLR7 TLR9 TNF TNFAIP6 TNFRSF10C TNFRSF1B TNFRSF4 TNFRSF8 TNFRSF9 TNFSF10 TNFSF12 TNFSF13B TNFSF8 TOLLIP TP53 TRAF1 TRAF2 TRAF3 TRAF4 TRAF5 TUBB TYK2 XBP1 ZEB1
